Gene lists read by software from the paper's tables and supplementary files (Rummagene). Names were converted to human gene symbols, whatever the organism studied; row order is not kept.

Genes (1784): NSD3 ZNF821 RBM33 ZNF800 CUL9 SENP5 CD80 CENPV RPLP2 BACC1 DSTYK TGM2 CCDC17 MIDEAS EGR2 ZNF460 EML4 CYB5R2 ZMIZ2 SPATA31G1 ANKRD11 YEATS4 FBXL14 COL9A2 CD82 TRA2A NDUFAF5 MPPE1 FANCD2 ITPR1 NPIPB11 AGO1 NIPSNAP3B FSCN1 OTUD4 OTUB2 COLGALT1 FYRD1 KLHL29 DDX21 IP6K1 SLC16A4 RBM4 MBP ODAD4 ACIN1 ZNF510 PSIP1 NAA16 ZCCHC2 RAB11FIP1 ARL4A FBXO21 HMGXB4 LYN SNX8 RAPGEF1 ZNF484 CRYM R3HDM2 SON LDLRAD4 TAF1 EEF1A1 TMBIM1 RPSA RPL15 C8orf58 C15orf62 RPS29 PHF20 RPL18 KRAS PIDD1 CORO7 DNASE1L1 RNF19B CDC42BPG PRKRIP1 CSNK1D SEPTIN8 PRXL2C CCNT1 RPL19 CD247 SCAF8 CDS2 AP5B1 DOCK6 IQCN MICAL1 CORO2A FBXO33 SAP30BP MCM9 QRICH1 SEPSECS POLR1E CHLSN CRAMP1 EAPP RC3H2 CHD8 KDM3B ERP27 NIP7 BRAP GMIP MDN1 NUP205 IRF2BP2 WDR43 URB2 TMEM63A ZC3H7A MTMR7 POLR1F GIGYF1 LPGAT1 DIAPH2 EIF3L TAF1C USPL1 BLTP3B RPL7 LFNG ABLIM1 PEX39 RASSF3 SKI RPL32 SPOPL RNASEK MKLN1 SSBP4 CCNB1IP1 SORBS3 WDR83 TTYH3 OGA SIAH1 RND1 TBC1D10C ZNF165 CALHM6 FEM1B CTNNB1 RTTN CAPG PCGF5 BBX CHORDC1 P2RX5 RO60 CHD7 TMEM62 TOP1MT PNMA1 GPBP1L1 LEF1 MTM1 AKT3 AGER USP12 CNOT2 PDE3B TSC22D1 ADM5 CD1D PPP2R5A HLA-DQB1 ABI1 EIF4A2 ZYX KPNA1 TMOD2 PDPK1 SH3BP4 TGFBR2 USP9X BICD2 ACBD5 PARP15 WDR48 MIDN DNAJC5B PHACTR4 RANGAP1 RPS3A DDX43 UBQLN2 CXCR5 SC5D ZFAND2A APBB1 NCR3 LAMB1 ZAP70 SERPINE3 LILRA4 CHD4 NCKAP5L FOXJ3 KIAA1958 ADSS2 L3MBTL3 RRAGC RAPGEFL1 HERC1 KLF7 IFT57 ACP5 KMT2D NIN KIF5C RBP5 SETD1A TP53I13 MAP3K2 TGFBR1 GPM6A MXRA7 RPL30 YWHAH FBXO31 OAZ2 RNF41 KIAA1191 BICDL1 PAFAH1B2 PRDM8 SESTD1 SAR1A ST6GALNAC3 DTX4 ADNP2 JDP2 PUM1 MSR1 DMPK BCL9L ZNF483 CYFIP2 SLC25A36 ISCA1 TRMO PLK2 PCF11 CYP2U1 MTCH1 PYHIN1 DHX36 SLC2A3 CDK12 USF3 RAD54L2 ZNF736 SLC44A2 CLU TAMALIN BACH2 HIPK1 TOM1 ATG9A IFNGR1 OTULIN KANSL2 LOC124902694 CRIP1 COX4I1 ATAD3B RPS13 YBX3 ZNF669 CCR6 MED26 PHLPP2 UTRN RIN3 WASHC2A LYST MYC AMPD3 MAPRE2 PTBP2 SOX4 TNFRSF25 SH3BP1 HINT3 PASK ADAM22 MCOLN2 SLC68A1 TYW5 CSNK1G2 RHBDD2 TRIM39 NCBP2AS2 KDM2A CHST10 TSC22D2 ACSM3 RASSF1 STAC3 SIGIRR BCL7B SLBP PPM1B SFMBT1 ZKSCAN2 DIS3L2 SMG1 FAM76B MAP3K12 WNT10A IL6 SLC9A7 INAFM2 PTPN6 ZXDC BEND4 CDC40 ZBTB35 TRIO HABP4 PAN3 NRGN CNPPD1 RBMX AOC2 WDR91 SKAP1 POLB PYGM IRS2 BTBD9 CELF2 BCL2L15 CAMLG DCUN1D1 TM2D3 FBXL3 RPS18 PCGF3 MOB4 EEF1D ZNF416 PCDH9 VPS18 NAP1L5 ZNF281 RHOBTB3 RAB3IP PF4 SNX2 TLR2 HCN3 MIER3 CDKN2AIP ARL4D ZNF699 SGPP1 ZNF486 DENND4A RPL13A RBAK DDX24 KDM2B IZUMO4 RPS25 ARB2A S100A4 TRAF6 EMILIN2 COL19A1 ZBTB5 CHPT1 EP300 CES3 FMNL1 TGFB1 LRRFIP1 SAMD8 PRPF3 GORAB TANK TOPBP1 QPCT NIPAL4 MANBA RUNX3 SREBF1 MYO9B JUND PCBP2 CDKN2D IER5 ATG16L1 RHOF OSBPL10 ZNF597 SLC20A1 ZNF596 URGCP CENPC LRRC32 ZFAND5 PHF2 ATF7IP2 SRRM1 ARL4C LRRK2 PAPSS2 KLHL2 CRIM1 RAB33B RABGGTB CELF1 ECD AHNAK MIMS1 SOS2 ZNF845 GLUL FRY NGDN TSPOAP1 RPL5 ICE1 ZBTB17 HNRNPA1L2 CHD1 HTR3A H3-5 NFKBID PLXNA1 SNTA1 TNFAIP3 KMT2E SLC23A2 PPIL4 ATP2B1 DUSP4 CGNL1 L1CAM DEPDC5 SLC75A1 PIK3CD RPL23 VASN CNST MAP4K5 RGS12 ARRDC2 RBM34 CA5B AHDC1 SMURF1 KPNA6 LAPTM5 RNF130 MXI1 DDX5 ZNF563 USP34 ZNF292 MED30 GDF7 CDK13 TFCP2L1 SUPV3L1 ZNF446 TENT2 NINJ1 SRSF6 RHOG CEP120 SERPINB9 HLA-DOA ARF6 RIT1 WDR55 ENGASE NME9 ADAM8 MIER1 YBX1 WDR45B PLEKHA2 MAP3K8 MAP6D1 ZNF746 HHEX RPS8 CRYBG1 TFAP2E NSUN7 PPAN PITPNM2 SERPINB6 KCNJ14 KIAA1328 CD37 PRKCH ZNF236 JAK1 HECA MAP3K21 PIK3AP1 ASIC3 HRK ADD2 AGFG1 LRRC37B INPP5F DSE CPNE2 SETD2 CEP95 CCDC92 ARID2 DNAJB2 TET2 CERT1 PCM1 TATDN2 AMFR PHF5A ABHD15 CCT6B STK17A RPL31 LPAR2 KCNH4 JMJD1C IGF1R SLC22A15 DNHD1 COTL1 CARMIL3 S1PR1 CIB1 CSF1 DOK7 MAP3K9 GGA3 SDC3 GABPA OXSR1 RPL3 UGT8 PHF12 SDCBP2 PLAGL1 PMAIP1 PACS1 CRTC2 SRCAP USP47 SPG7 NUP155 TMF1 BEND5 TAB2 RPP21 EIF3F CA14 EID3 BDP1 ZBTB16 TP53BP2 UTP25 NAF1 SMARCE1 SLC2A1 RGPD5 CAMK4 ARPP19 CCDC6 NDRG2 KIF21B UBXN1 ZNF254 SNX10 RNF138 BCL10 UBXN7 USP30 KCTD2 USP16 BTNL9 ADCK2 COL4A3 STAU1 SWAP70 AP1G1 RSRC2 C3orf62 FILIP1L DDX6 PET100 LST1 TC2N PAWR THAP12 CCNJ ADPRM FAM91A1 KDM4B UIMC1 EPG5 TACC1 NUMBL ZFHX3 SAV1 RPS27A SPRY1 INKA1 IBA57 BRIX1 IFNGR2 FAM193A STK26 CD52 SEC61A2 RAB21 ANGEL2 CACNA1F TTC39B DIP2B EXOC6B NPIPA3 CGRRF1 ANKRD13A ABCB1 CCSER2 NPIPB8 GAPVD1 BCAP29 GRIN3A FFAR1 REL LIMK2 FAM169A FAM43A STRN4 DCLK2 ZNF267 TMEM267 TRAF4 ZNF737 BCLAF1 HPS4 UGCG RBM27 NANOS1 RALGDS NLRP9 SLC66A2 DDX3X IP6K2 RPL22 RPL38 ZFP91 LRCH1 KBTBD4 ZBTB10 TGFBRAP1 YTHDC1 ZMYM2 S100A9 MAK16 MICU3 ESS2 CREM GRIK3 USP15 CR1 LRRC57 HIVEP1 ZNF687 NIPBL ZFP90 SMAD4 PRMT9 FHIP2A MID2 PEG10 TMEM71 MTMR1 SLC25A37 ARHGEF7 PTK2 NR4A1 ZNF384 TNFSF9 AKT2 NAAA SETD1B ZSCAN25 RRP7A PDE1B ZNF570 TUBB2A RRP15 ARHGAP20 FTH1 TMEM170A EIF1AD ADAM17 PRPF39 CNNM4 DNAAF9 RPL10A HES1 SYNJ2 SIMC1 TAGLN2 ESCO1 NRROS CD2AP CAMK2A CCDC174 C1orf115 ZNF430 VEZF1 ZBTB39 NCK2 ARHGAP17 RC3H1 XRCC3 PRRT3 ZNF764 SERPINB8 SLC15A3 AHCTF1 ECE1 CAMK1D USF2 KCNC4 HOOK3 SMAGP BEST1 ARK2N PRP4K TSPYL5 DNAJB14 ZC3H12A USP7 ZNF107 VWCE TNFSF12 FEM1C NT5DC3 RPL6 FBXO41 ZNF644 SFT2D2 RNF44 RPL37 ZBTB32 CCDC38 CDK16 SFSWAP THUMPD2 MSANTD3 CREBBP ADCY3 PDZD8 WIPI2 ALKBH4 ZBTB1 RNF139 KANSL3 NEMF PRR7 FCRL2 ZEB1 SBF2 NSMF MED23 FCRL1 ATXN7L3 PPBP SLC9A5 WAC PLK3 NPIPA5 FLNB LHFPL2 WDR37 FXYD7 DNMBP LY86 RPS6KB1 RPS15 SBDS WDR11 RPS2 MTMR9 NPIPB5 CD47 SAP30L RAB11FIP4 NFKBIB IL4R RASA3 MSANTD1 TMEM67 RPL23A ZNF627 RAP1GAP2 ATXN3 TET3 PTGER4 NXPH4 SH3PXD2A UST TRIM2 RP2 SLC15A4 FAM168B HNRNPH3 WDFY4 KDM7A CXorf38 FAM76A BRD3 SERPINB1 TAB3 CCDC78 PDE2A PIP4P1 TLCD3A KAT8 CD72 MALT1 MGAT5 VMA22 SAXO5 TMEM123 SPAG1 SGPP2 PIGA CCNY LANCL2 NR4A3 FOSL2 ARGLU1 MYL5 FZR1 HLA-DRA UTP20 ARRB2 PATZ1 MZT2A MTPAP SH3YL1 BRD1 NBEAL2 SNRPF TAF7 SYS1 ANK3 CDK9 FAM167A TSPAN33 ARHGAP45 BEX2 SCRN1 GRAP TRAPPC10 PIK3IP1 MYO5A RPL34 GARRE1 SBK1 METRNL RCOR3 SFPQ SPAG9 RPL36 JOSD1 PHF10 BCL11A NAA30 N4BP3 SYNGR2 SF1 SEC24B SEC22C YY1 SUSD1 CASP9 HSF2 YJU2B TESC KAT7 SPEN GEMIN4 TSTD2 SPATA2 ACRBP ZNF639 MAP3K3 KDM3A PKIG ZNF721 NKG7 ZNF316 NFKBIZ RBM39 NOD1 SULF2 PER2 FGFRL1 KMT2A RBM26 RPS12 AFDN RRAS2 TLK2 NPIPA1 GTF3C4 EXOSC6 ARID4B KLC2 RBMXL1 ETS1 RABGAP1 ICA1L SERF1B AFTPH TOPORS C9orf78 BCL7A KLF9 TMEM88 CD22 ABR NPIPB4 RP9 MEIOC RAB5C TGFBR3 EHD3 SUPT5H PATL1 CCDC62 PHLPP1 AASS MYBPC2 ARAP2 SSH2 WTAP CYTH1 MTSS1 DNAJB6 BMAL1 RETREG1 SLC24A1 GGA1 CCDC93 RGPD4 ASXL1 PPTC7 TBC1D32 ERF SLC9A8 WNT3 ARAF HSPBAP1 NOTCH2 TCOF1 ADGRE5 COX19 SLC29A2 ITPKB KLHL36 DUSP10 RNF141 ZNF335 UBC KLHL18 HUS1 AKAP8 FLNA RNF38 INPP5K SORL1 RPL11 RELT MYO5C MYT1 RNF216 ZNF543 EIF1B MSL2 ZFYVE27 SLC25A26 GRK6 CARD19 INF2 FAT1 LARGE2 OSER1 RPLP1 AKAP5 RFTN1 MYO1C STAT6 TGOLN2 KATNA1 TTC32 SRSF10 CD1C QTMAN HIVEP3 NUTM2B SPIB TLR10 LSM14A WHR1 VAV3 KDM5C SLC25A38 ZNF469 SLC1A2 TCFL5 OSM ZBTB37 ARHGAP5 MAP1LC3A DENND6A MAP2 BIN3 FXYD5 HEG1 RPL4 AOC3 ATXN7 CXorf65 NKX3-1 ZNF410 NFKB2 DENND3 WDR35 EEIG1 MYEF2 RMP64 UVRAG KDM5A DGKD BPTF ZNF615 ITGAM EAF1 POLR3E RPL37A PIK3R1 RASGRP2 RUBCNL AMZ1 RAB8B CNOT8 CCDC12 TMC8 LRCH4 APLP2 RELB KCNH8 C1orf35 C1orf52 NPIPB2 ASB7 TNFRSF18 BRPF1 BHLHE40 IDI1 MGRN1 RBSN JMJD6 ATG4D SNRPA1 ARL10 HNRNPC SRSF11 PRRC2C MAPKAPK5 FCHO1 SGSM1 C9orf72 PTPN12 BBC3 MTMR6 RCOR1 EZR ZNF18 DYNLT3 DOP1B SIPA1 MORC3 SMAP2 PRKD3 SPATA13 HCK ROCK1 U2AF1 WIPF2 SATB1 MAP3K5 AKIRIN2 INO80D THBS1 ZNF567 FOXK1 DHX8 CUL3 VHL TGIF2 STIM2 DTX1 MYH10 CDC42SE2 CNPY3 CLASRP SP3 LACTB TAF1D PHC2 DZANK1 CCDC50 UBA52 UBQLN1 RPS4X SNX9 RABGEF1 DUSP8 FMR1 MPEG1 NAB2 GRK5 SNRPB PRKRA TNKS DIABLO CLK3 CCNK PRKX BRAF MKNK2 DNM1L RSF1 FLYWCH1 IMMP2L DDX20 SDE2 LYSMD2 ABCF3 ACVR1B DDX27 CD69 GNA12 AKIRIN1 KLF16 SLC6A6 HAGHL NAALAD2 SLC4A7 TNIP2 ZNF134 ABCB4 BZW1 PI4KB CLIP2 KBTBD2 LIMD2 ASB6 ZCCHC18 SNIP1 PHF3 DGAT2 BCAS4 TBC1D12 TFEC B4GALT5 TSPYL4 SYNGR3 GNL1 KRR1 PRDM2 CNIH2 RGPD8 POU2F1 CD84 RASGRF1 CYB561D1 DCAF4L1 CNKSR2 EBF1 CAVIN2 TRIM33 PSD ETV3 GPR3 FNBP1L TMEM131L NACA LAMP1 SBNO1 HAUS8 SNRK TMEM201 ZNF708 MARF1 PFKFB3 PPP1R9A PHEX FBRSL1 ANKLE2 ERBIN PATJ SLC2A14 FARP2 NECAP2 TFAM TP53BP1 IER2 ZNF451 TRA2B EPHA4 ITK ZNF548 RPAIN ZNF383 STX12 UBR4 ZBTB43 RBMS2 FGR DLGAP4 WNT16 TIGD3 ZDHHC21 SGTB LATS2 RRN3 IL16 KLF2 KCNN4 TRABD2A RGMB RPS16 NPIPB12 PLEKHM2 RPS9 LTB GNB5 EOGT LTBP4 DR1 CNN3 PRPF38B KCNC3 TMPPE DENND5A RBBP6 CCDC9 RPS23 WBP11 THOC1 KATNIP CHMP7 ANK2 FBXO7 ZNF675 SMAD7 GALNT10 B4GALT1 JAM3 ARMC8 TLE5 PDE8A NGRN ABHD17B ZNF395 KLF6 CDK11B RPGR TRAK1 RPL9 DMAP1 CFAP36 ATF7IP CDK2AP1 FAM222A SLC60A1 DNAJA4 GPATCH8 NAA60 ELP2 CBLB GRAPL LPCAT3 ZNF26 RNF125 USP42 AHR ZBTB48 ITGAX PRDM4 PPP4R3A TMEM44 SIPA1L1 CRBN LUC7L OPN3 MIGA1 ZDHHC20 EVL CELSR3 CMIP SELENOO PSTPIP1 BTBD6 TPST1 GRAP2 POFUT4 EPHB6 NBPF20 SLC25A34 PTCD1 GABPB1 SDK2 TMEM163 FNBP1 BCL2A1 SYBU RCN2 GP1BA CYRIA PRKCB ZNF850 PACS2 TEAD2 DYRK2 IRF8 SUN1 PPM1A ST14 PHIP DEK LCK HLA-DMB PLEKHO1 BIRC6 RIPK2 ZNF831 PCSK7 IFRD1 GEM SIN3A WDFY2 ING3 LCOR CNR2 MECP2 CS DDX39A FGD3 KRABD3 MOB1A MBOAT1 PROSER3 TMEM170B POLR2M GPATCH3 ZBTB11 UNC119 ZNF326 ZNF431 HACE1 HSF5 PBX4 SHOC2 YAF2 NDUFV2 CFAP20 RNF220 HNRNPA1L3 CDC42SE1 ZNF264 NXT1 RAP2C ITGA5 CLN8 NAMPT NOCT FARP1 ZNF287 PWP2 GNA13 AREL1 DMXL1 PHB2 FADS3 MMD CDC14A ZNF703 DHX9 GNG2 CHFR MORF4L1 YLPM1 MMP14 ZBTB24 GPN2 ICOSLG PPARD IST1 TOE1 FBL RLF PER1 PTMA AVPR2 KYNU CHKA TNFRSF10A ST6GALNAC6 RTL6 ABCA2 RHOC HLA-DPB1 KANSL1 PTAFR PTPRE PI4K2A PSTK SERF1A ARHGEF1 GDPD5 SCAF4 JUP SCAF11 MOB1B CHD3 RPS14 SAMD4B EXOSC2 TXLNG GPX4 RILPL2 GPSM3 LDB1 ZFP36L1 RIOK1 RPS6 ZNF487 KLHL11 ATAD2B VCPKMT RPL13 TTL FLVCR1 LRRC34 AP4S1 PUS10 REXO1 TENM4 ATXN7L3B VCL SH3D19 CCDC171 EFHD2 HNRNPA1 UBE2V1 OBI1 XPO6 LZTS3 SYF2 CLEC17A GNAO1 MAFK ESPNL GLI1 ELF4 CLCN6 SUMO3 SIGLEC10 HOPX PPP1R15B BLOC1S4 TLE1 OSGIN2 SFI1 UHMK1 SMARCD1 ZNF318 PIM3 ZMYM5 CCR7 RNF135 CD40 NAGPA LTA4H TLE4 STAT5A PLEKHG2 ATXN7L2 SIRT1 NR2C1 NFKB1 KAT6A ZYG11A USP8 RFX7 EIF4B PLEKHA1 ETV6 FAM13B TOMM20 RBM25 RBM7 MNMIP1 ZNF319 YTHDC2 ARID4A TRAF5 SOCS1 NOL9 KCNQ5 BOD1L1 PCIF1 GMEB2 CHMP3 VCPIP1 SLC25A24 ZNF783 ARID5B PEAK1 FAM133B RPL18A MICOS10 KCTD9 FAM117B TASOR2 UBE2I CACUL1 HNRNPH1 HSD11B1L STARD9 B3GNT7 MYSM1 LEMD2 SYCP2 RASA4 LRRC40 TTC39C ZBTB14 CTDSPL2 BIRC3 MNDA EGR3 TNRC6A USP24 KSR1 MARCHF3 RASA4B LRATD2 CBX4 TIAM2 ENG MAP4K4 METTL14 HSPA9 KCNAB3 CXCR4 ELK4 RGS2 PPP1R15A CD74 RPL27A DHRS12 UBOX5 TCF4 CIITA SGMS1 DGKA APLP1 PITHD1 EGR1 RPS10 RAVER2 ZNF407 DUSP2 OGFRL1 GPR18 FBXO3 ARIH1 SENP6 RBM15 FBRS RNMT TRIM3 VAV2 RBM48 RPS19 CCDC141 PDE4B SF3B1 ING1 RPL35A DCK PLCB2 CNOT4 AGO4 ILKAP TESPA1 RPLP0 FOXP4 USP39 ARHGAP24 B3GLCT VPS13D SYT17 RSBN1 XAB2 CYTH3 SESN3 SH2B3 RGPD3 SEMA7A SEMA4F DMD SREK1 RNF43 TRPS1 ARHGAP4 BANK1 TMEM63B AP1S3 CD70 BAG5 RMC1 GIT2 MAP3K14 F11R TP53I11 CCL28 LY6G5B CHD9 DIRAS1 IKZF5 HES6 ITSN2 RPL29 RANBP2 ZNF136 ATP2A1 TNRC6C FBXO11 RELA RAD9B COMMD6 PDRG1 ZFPM1 ITPR3 PHC1 SACS LUC7L2 R3HDM4 SLC25A6 SLC18A2 ITPK1 MED15 YOD1 PTPDC1 VTI1A FBXO42 ANKRD49 FCHSD1 RGPD6 RRP12 USP36 TRIAP1 ENDOU TMEM127 ZNF121 TANC2 LBH METTL16 LRRC18 UHRF2 MCF2L NUP153 TMEM231 CNTF ZNF14 CTSK MKRN1 INO80 EPM2A GPATCH2L PEX5 HEATR1 TGIF1 DMXL2 PAX5 GGA2 FAM228B PTPRK PCNX2 TUBB2B NAA15 EEF1B2 AXIN1 MED13 ZNF329 ELF1 CD83 SHF RALGAPB NFKBIA LDAF1 TCAF2 ZNF300 LMBR1L NPIPA2 DHX40 TOMM7 ARID1B INPP5D CA11 RPL21 RFX3 EGLN2 SYAP1 RPL12 KHDRBS2 ARHGEF18 RARA PRNP ACER3 TBC1D22B SINHCAF MAP9 HLA-DMA PLEKHF2 GPBP1 CFAP184 IL7 EIF1 RFWD3 TRABD KLHL20 ZNF875 STAM CFAP45 BNIP2 SPECC1 ZEB2 TCEA2 RNF169 ELF2 ILF3 ZBTB34 SASH3 FYN SMAD3 TTC24 STK24 RBM38 FOXP1 BRD9 H3-3B YPEL2 HAUS3 USP44 IL12A ZNF317 ZNF408 SIGLEC14 TRAF3IP2
Column: 41375_2021_1234_MOESM6_ESM.xlsx-one-step-down-Unnamed_0
Caption: temporal gene expression patterns of human PCD. This analysis identified 8419 genes (Supplementary Table **S3**)  Supplementary Table S3

Genes (1794): HIVEP1 BIRC3 TRA2A YY1 DIABLO CENPC IP6K2 TCEA2 ATG9A FAM169A GGA3 ATP2B1 CELF2 FNBP1L PIP4P1 SERPINB6 PPAN AKIRIN1 CHORDC1 ARID4B BRAP DUSP2 PDE1B GPX4 KATNA1 GPM6A TP53I13 ATXN3 INKA1 KPNA1 CRAMP1 TCOF1 RPS25 CCL5 PIK3IP1 TSPYL5 MICOS10 UBQLN2 AKAP5 RCOR1 CD1C OTUD4 CACNA1F TNFRSF25 GNG2 AOC2 PHLPP2 ATXN7 KATNIP IRS2 KLHL29 TAB3 METTL16 EIF4A2 COL4A3 RIT1 AOC3 YBX3 ANK2 PLEKHF2 UGCG WIPI2 KAT7 ZFP91 IFNGR2 SIPA1 GNAO1 NPIPB5 ARRDC2 SEPTIN8 NBPF12 CDK16 AGO1 RAB11FIP4 MAP1LC3A C1orf115 FAM168B H3-3B CFAP45 KBTBD4 ARID1B SAMD8 SBDS DNHD1 ITGAM CHD4 PRKD3 ATG4D RNASEK WDR37 ASXL1 PTGER4 RASSF1 HLA-DMA FLNA EML4 CHMP7 ETS1 WDFY2 ZNF596 FBXO31 USP34 DNAAF9 RNF220 KDM2B RABGAP1 RALGDS CAVIN2 NAA15 NPIPB4 MIER1 FBXL3 BRD3 KDM4B RBM39 ZNF721 RASA3 RBM4 PRR7 PHC1 ZNF326 CD2AP CARMIL3 UBC ODAD4 NACA SFMBT1 RAVER2 PDE2A GMEB2 DR1 OSER1 MICAL1 STIM2 ILF3 ZMYM2 PHF2 RTL6 ZNF431 RNF169 RBMX CD70 RGPD5 RASSF3 LRRC34 FYN HINT3 TENT2 RPL21 FCRL1 SH3YL1 FCRL2 MAP9 ASB7 HLA-DRA USP7 SEMA4F JUND ZNF669 CSNK1D KCTD2 ZNF487 MYEF2 GNL1 RRP7A AGER BCL2A1 CXorf65 WAC RP9 ARL4D DENND5A RPL38 NPIPB3 TXLNG RNF19B SUN1 SIGIRR TSTD2 LIMK2 ING3 CNN3 NGDN NPIPB8 UBXN7 PCGF5 ZNF107 HPS4 SLC25A38 MMD SRCAP WDR55 CAMLG EFHD2 FAM43A FOSL2 YJU2B SIPA1L1 SETD1A CACUL1 LYSMD2 GEM TFAP2E ZNF469 GAPVD1 CCSER2 ACIN1 FAM13B TP53I11 SLC2A1 CDC40 EPG5 ZFAND2A VCPIP1 ZNF483 LRRC37B BANK1 PCDH9 BDP1 ZNF639 TGM2 NRROS RBM33 SC5D KCNH4 TMEM63B ZNF446 LYST MAP2 SLC23A2 IST1 DMD MAP3K14 RGPD4 WTAP RPL30 TOE1 TLR10 NOCT POFUT4 FEM1C MAFK THUMPD2 FBRSL1 SH3PXD2A CES3 COMMD6 SLC29A2 MSANTD3 NDUFV2 SRSF11 CDK11B MTM1 HRK GPSM3 BICD2 HIVEP3 SCAF11 SMARCD1 HES1 WDR91 MNDA LRRFIP1 DNASE1L1 OSM CHD1 ILKAP NR4A1 GPATCH2L IFRD1 CFAP36 ZNF460 ZNF821 MAP3K5 LARGE2 IDI1 DTX1 PDE8A ZNF644 LACTB FCHSD1 ARHGEF18 GP1BA RPL19 ZEB1 SPECC1 ZNF567 TLK2 CGNL1 UTP25 ERF VHL DENND6A RPL13 STRN4 NXPH4 ZMIZ2 NIP7 CYFIP2 CNIH2 CBX4 SLC16A4 POLR1E RNF44 CNNM4 TFAM MIDEAS ARRB2 AKT3 YWHAH MED15 SGTB RNF125 NCKAP5L CHD8 DOK7 REXO1 AGO4 RPL34 PI4K2A TP53BP1 NBPF15 EP300 CS TTC32 ZNF746 RPL23 RAB3IP FBXO42 C9orf72 CCDC93 SERPINB8 ZBTB1 TMEM201 CD40 DMXL2 JDP2 TGFB1 ZEB2 BCL11A MTMR6 ADCK2 FLVCR1 SEC61A2 ZBTB34 NXT1 PPTC7 SLC25A37 CARD19 FAM167A ARAP2 SMAP2 UBOX5 TRMO CD247 PNMA1 NCR3 MXI1 ADAM22 ZDHHC20 RBAK DCP1A NBEAL2 MEIOC SFT2D2 MORC3 CHFR ABI1 RABGGTB USP30 MYC ARHGAP45 NFKBID MCM9 CRBN SLC25A34 MECP2 PRMT9 SP3 EVL ARHGAP17 PFKFB3 SORL1 TLE4 RPL29 SNX9 YBX1 RPL12 OPN3 FGR USPL1 VEZF1 ATAD3B DDX24 SBF2 NAMPT SNTA1 MYL5 R3HDM4 FOXP1 ARK2N IRF8 NCK2 TMC8 HACE1 CD80 TNKS TM2D3 PRKX EEF1D TBC1D32 GNB5 FMC1-LUC7L2 LBH LAPTM5 YAF2 USP8 NGRN PHB2 TNFRSF10A RPS27A DNAJB14 ZBTB39 FARP1 RNF43 GPR18 SSH2 JOSD1 TGFBR1 MPEG1 BRAF ZBTB5 SH3BP4 ABHD17B KLF7 WHR1 HLA-DOA SNIP1 CORO2A THAP12 HEG1 ELF4 PHF3 HSF5 MT-ATP8 EZR DZANK1 TAF1 FBXO21 MYO5A MAP3K8 ANKRD13A NAA16 KLF9 SENP6 TIAM2 RPL13A RPS12 ACRBP IER2 FGFRL1 CHMP3 CDK12 PLK3 YEATS4 SPG7 ELF1 SGPP1 MORF4L1 MGAT5 ENDOU TNIP2 CIITA MKRN1 SGSM1 PSTK CHST10 TNFSF12 BEST1 TSPOAP1 SLC75A1 AMPD3 FBL GRK6 SLC15A4 KLHL18 TTC24 SKAP1 MBOAT1 DIRAS1 TUBB2B FHIP2A PRKRIP1 TSPYL4 CELSR3 SPAG1 RFTN1 DDX5 MIDN B3GNT7 KLC2 EGR2 SEC22C ZNF319 NIPSNAP3B ITGA5 CD22 AGFG1 SEC24B TOM1 ZBTB35 PCGF3 TGFBR2 RCN2 TRAF6 LRATD2 HECA FLYWCH1 CYP2U1 TLR2 SKI MOB4 VWCE BRIX1 ZNF335 ZNF699 CA5B SPEN BCAS4 TRAF4 RFWD3 RAPGEF1 RUBCNL RBM38 SYNGR2 PALM2AKAP2 DDX27 NAP1L5 SHF SPOPL ZNF783 INO80D RPL22 LDAF1 DIAPH2 HIPK1 FAM193A SLC24A1 CDC42SE1 MMP14 KSR1 ZBTB10 DHX36 MIMS1 DHX8 OGA RPL4 SLC1A2 PRPF39 ZNF875 TTC39C PTPDC1 SUPV3L1 COL19A1 ZFP36L1 RPS16 RNF139 EIF3L TMEM88 PPP1R9A AHCTF1 KDM2A IL16 AREL1 FTH1 KRABD3 IGF1R UBE2V1 CCL28 PET100 UTRN PF4 RBM27 NUP153 HERC1 INAFM2 IL7 HAUS3 TMEM127 MANBA ZNF627 ROCK1 THOC1 NUTM2B NLRP9 NBPF20 LMBR1L SH3D19 NAA60 YPEL2 F11R RASA4 RC3H2 ZMYM5 ZYG11A ZBTB43 LRRC40 SLC9A8 RPLP1 SDCBP2 C15orf62 ZNF264 ACER3 MXRA7 PLK2 AP1S3 YTHDC1 RCOR3 YTHDC2 GMIP PIGA IRF2BP2 ICA1L LRCH1 ZSCAN25 HLA-DQB1 LHFPL2 DEK CYB561D1 MDN1 FLNB PTPN6 PTPRK DNAJA4 JMJD1C TBC1D10C NAGPA SLC66A2 OGFRL1 BCAP29 CD82 TNRC6A KANSL2 UHMK1 LDB1 HMGXB4 SERPINE3 RRN3 SUMO3 KMT2E MZT2A MED13 SH3BP1 BCL9L KPNA6 ANKRD49 RPL32 LTA4H SESTD1 SF1 RPL5 ESPNL HTR3A ANKRD11 PEX5 NUP155 XAB2 NOL9 PCSK7 KIF5C POLR1F WDR11 SNRK ITPR1 SETD1B PRP4K TRA2B HAUS8 ABCA2 GARRE1 WNT3 FAM91A1 AFTPH RBM26 PSD SWAP70 KMT2A POU2F1 LIMD2 FAM222A SYAP1 CDKN2D SAR1A ZNF548 PHF5A PITHD1 GPATCH8 EBF1 ZC3H12A CCDC38 BEND4 NPIPB11 RUNX3 AFDN ABCB1 DLGAP4 BIN3 MAPKAPK5 RETREG1 ZNF121 GORAB TAF1D RNF41 RGPD8 LATS2 RBMXL1 FNBP1 ZBTB11 CFAP20 ZNF318 LAMB1 RBM25 CCNK PBX4 USP47 METTL14 C3orf62 ZNF451 MAP3K12 PRPF38B PAFAH1B2 CA14 CTNNB1 KCTD9 CHD3 DMXL1 PHEX PARP15 TRIM3 OTUB2 PHIP FAM117B CRYM ACP5 L3MBTL3 AXIN1 UNC119 ZNF563 TAB2 HHEX VAV2 LILRA4 ACBD5 RPLP0 ZNF236 SUSD1 TEAD2 MNMIP1 H3-5 NAF1 DHRS12 TASOR2 SNRPA1 CNKSR2 USP12 DEPDC5 TNFAIP3 ABR SLC15A3 STAC3 C1orf52 EIF1AD HSPA9 ARL4A AP4S1 EGR3 B4GALT5 PATZ1 SCAF8 DENND3 SBNO1 KAT6A ARID5B OXSR1 INF2 MTMR7 USP42 POLB SLC68A1 THBS1 WBP11 CENPV PTCD1 IFNGR1 CEP120 KLHL20 CCT6B IL4R ITPR3 DCK KANSL3 TTL NFKBIA INPP5F NIPBL CXorf38 STAM CAMK1D SYT17 USP39 ZFP90 U2AF1 ANK3 USF3 ZNF329 YOD1 BZW1 RPL10A FBXO41 PER2 PUM1 INO80 CHD9 AMZ1 FOXK1 SDE2 VCPKMT RPL37 SGPP2 RTTN OAZ2 RPL36 SIAH1 CCDC62 ZBTB16 RSRC2 ATXN7L3 ZNF687 MTCH1 EIF4B ATAD2B LRRC32 SOX4 TC2N SERF1A DDX39A KLHL11 JAM3 SYBU HOOK3 ZNF737 B3GLCT CDKN2AIP RAB8B ZNF383 ITGAX TOMM20 COX4I1 RGPD3 ZNF430 TOP1MT ZNF736 ATP2A1 RPS8 GNA12 SRSF6 CDC42BPG SEMA7A BBX DGKD DOP1B TRIO CD1D BRD1 CNR2 COTL1 RNF216 ARHGEF7 SLC25A26 SRSF10 MKLN1 SLC9A7 PTPN12 PEX39 AKT2 UGT8 ZNF287 HAGHL IL12A TET2 MBP RAD9B DNAJB2 BHLHE40 MIER3 CEP95 KCNN4 CNTF PASK CCDC141 ZNF597 MTPAP DHX9 KRR1 ZKSCAN2 RPL37A FAM133B FBRS ARL10 CYB5R2 PLEKHA2 L1CAM TSC22D1 PDE3B SDK2 PLEKHO1 USP24 SUPT5H NPIPA3 ITSN2 ECE1 FXYD7 TGIF1 KHDRBS2 PPM1B OSBPL10 PACS1 SULF2 FZR1 ZNF316 KLF2 MYT1 SINHCAF C1orf35 MYSM1 SH2B3 PRDM4 SYS1 DUSP8 RELT TAF1C SPIB NPIPA5 EPM2A TAGLN2 ELF2 RPS2 CD37 ICOSLG MIGA1 USF2 GRAP RABGEF1 WDR83 IZUMO4 IFT57 RP2 RC3H1 ZNF595 ZNF486 KDM7A VTI1A DGKA PRKRA INPP5D KDM3B TRPS1 ZNF416 RMP64 CGRRF1 AHDC1 ELK4 RBM34 SPATA13 CCDC17 CA11 SLC44A2 TANC2 NEMF RNF138 RPL3 GGA2 FBXO7 RBP5 RLF PTAFR PMAIP1 KDM5A ECD DNMBP HEATR1 PIDD1 RELB APLP1 AKAP8 HNRNPA1 PDZD8 ZBTB14 VASN LY6G5B SNRPB ZNF26 ZNF708 MAP4K4 SBK1 GPATCH3 NPIPA1 NAA30 TFEC CD84 RANGAP1 DNAJB6 ZFPM1 DDX3X CERT1 ABCB4 ZFYVE27 CD69 ZNF800 PPP1R15A GEMIN4 KCNJ14 URB2 PDPK1 AMFR ENGASE FBXL14 INPP5K TRIAP1 KDM5C PHC2 RNF38 BRPF1 ZNF408 SOCS1 LUC7L ASIC3 HABP4 HSPBAP1 MSANTD1 FBXO11 AKIRIN2 ADPRM R3HDM2 TMOD2 MYO9B ZNF254 ICE1 PUS10 RBSN PHF20 PCIF1 KIF21B BTBD9 NKG7 CRIM1 FOXP4 ZBTB48 KCNH8 VMA22 GIGYF1 TMC6 PER1 LTB NFKBIB BPTF RSF1 CPNE2 FBXO33 GPN2 LEF1 ST6GALNAC3 RPSA2 SLC2A3 UTP20 HNRNPH1 NUP205 TMPPE NT5DC3 ZNF317 CDS2 TMEM267 RAB5C EEF1B2 ZXDC KIAA1328 RPS23 OTULIN RHOBTB3 NFKB2 FSCN1 RNF135 ARHGAP20 TUBB2A RPL35A NRGN ABHD15 ARGLU1 PPP2R5A RGS12 LCK ZNF281 SREK1 PKIG NBPF8 NCBP2AS2 RASGRF1 RHBDD2 CAPG KBTBD2 SIGLEC14 CLU NIPAL4 CCDC78 RALGAPB SIGLEC10 MID2 ZNF395 ZNF703 GDPD5 CDC14A CXCR5 FFAR1 ARHGAP4 ZBTB17 SLC18A2 MICU3 RRAS2 HCN3 ZC3H7A EIF1B S1PR1 USP15 MED26 TMF1 SLC22A15 ZNF850 ZNF300 CYTH1 ADAM17 RBBP6 PHACTR4 AHR ITPK1 IL6 CRIP1 MAP3K9 RRP12 APLP2 TRIM33 PRKCB BEX2 RHOG ADSS2 SERPINB9 DCAF4L1 CTDSPL2 TMEM170B ZNF410 SAV1 CD52 PPP4R3A BEND5 BCL7A HNRNPA1L3 PEAK1 MAP4K5 SHOC2 KCNC3 GLI1 LRCH4 TP53BP2 ZNF764 UBXN1 ARMC8 DNAJC5B JUP HOPX PDRG1 ANGEL2 ZNF18 PRDM8 CFAP184 RNMT CNOT4 WDR43 TAF7 STK24 ACSM3 KLF16 BCL2L15 KIAA1191 DCUN1D1 SGMS1 ABCF3 ACVR1B ZNF675 CHKA RPS4X FEM1B PTK2 FMNL1 HNRNPC P2RX5 PRRC2B SNX2 LPCAT3 GPR3 PCM1 KLHL2 TSC22D2 STX12 SIMC1 MCOLN2 CCDC171 ATF7IP RBMS2 TPST1 SERF1B IER5 MTMR9 CYRIA ZNF510 NDRG2 CRTC2 DGAT2 TIGD3 CCDC174 RMC1 POLR2M PATJ SMAD4 STARD9 RPS13 ZNF384 MED30 TCAF2 PYHIN1 B4GALT1 EEIG1 UBQLN1 ARHGEF1 BMAL1 ZDHHC21 RPL11 FILIP1L CNOT8 METRNL CAMK4 RAPGEFL1 PACS2 CCDC50 ZNF831 RGS2 OBI1 SACS PTBP2 EAF1 SYNJ2 KDM3A SYNGR3 CWC25 TRIM2 DDX20 CELF1 C9orf78 USP44 ATXN7L2 PSIP1 ZNF484 TRAPPC10 DMPK UBR4 PRRC2C SMURF1 SLC60A1 ZNF615 KRAS TTYH3 EID3 CD83 PAN3 PI4KB TENM4 MSR1 CORO7 ZNF267 SLC20A1 ATXN7L3B USP36 XRCC3 DUSP10 ZNF165 MKNK2 BRD9 CHD7 RSBN1 BTBD6 SF3B1 MOB1A N4BP3 TMEM44 CCR6 ELP2 LST1 NBPF9 PEG10 CLN8 WNT16 CBLB RPAIN MOB1B SIN3A TMEM67 MAP3K3 CALHM6 FBXO3 PRRT3 ZNF136 RNF141 ARHGAP24 CDK2AP1 ZBTB32 WIPF2 SNX10 DDX21 LANCL2 MCF2L PHF12 RPL31 LRRK2 FRY TMEM63A ITK BACH2 NAB2 TMEM123 TANK RND1 ETV3 RPS29 PCNX2 ARIH1 BNIP2 RFX7 MYO1C RPGR TFCP2L1 TMEM163 DHX40 SOS2 ZAP70 HSF2 SATB1 SERPINB1 HCK RILPL2 CD72 CAMK2A GPBP1 PAWR FMR1 NOTCH2 CLIP2 UIMC1 DDX6 EXOSC2 IQCN ARPP19 CSNK1G2 VPS18 BCL7B SAXO5 ETV6 GLUL ZBTB24 SLC4A7 SMAD7 RGMB KCNC4 USP9X S100A9 RPL18 PPARD NFKB1 UBA52 EIF1 CTSK TMBIM1 FANCD2 SAP30BP RPS15 UST RFX3 RPS3A TOMM7 VAV3 EIF3F NSD3 SLC25A24 KMT2D ZFAND5 JMJD6 PATL1 CNPY3 RPL27A TACC1 HUS1 NME9 EPHB6 RASA4B EOGT PRPF3 PLEKHG2 SON NFKBIZ NBPF11 PIK3CD MARF1 PIM3 NKX3-1 HLA-DPB1 ZNF570 NSMF WDR48 CHLSN SCAF4 QRICH1 PAPSS2 PIK3AP1 CCDC12 HNRNPA1L2 UVRAG WDFY4 ST14 GALNT10 FADS3 SDC3 CYTH3 RPSA PHLPP1 IBA57 RBM15 FAM76A ABLIM1 SMG1 KLHL36 PIK3R1 TGFBRAP1 CHPT1 GTF3C4 FAM228B AP1G1 NIN ENG CLCN6 BOD1L1 CASP9 GPBP1L1 TRABD2A C8orf58 PRXL2C GIT2 MAK16 PPIL4 CCDC92 MSL2 SAMD4B ADCY3 CCNY SREBF1 TLCD3A PPP1R15B PHF10 RRP15 SNRPF LPGAT1 MGRN1 RGPD6 RAP2C COLGALT1 ZNF134 ATF7IP2 DYRK2 GRAP2 TYW5 DDX43 TATDN2 GGNBP2 SETD2 ZFHX3 QTMAN RRAGC GRAPL DYNLT3 NR2C1 DUSP4 BTNL9 PTPRE LY86 GABPA AHNAK ALKBH4 RARA ADNP2 KYNU DOCK6 RAB33B GDF7 ZCCHC18 HLA-DMB ESCO1 EAPP ADM5 XPO6 TMEM231 GRK5 RPS14 PROSER3 QPCT PRNP CDK9 CNOT2 POLR2J3 TET3 BICDL1 MAP6D1 TLE1 LAMP1 SFSWAP SNX8 HNRNPH3 FOXJ3 ZNF407 TRAF5 WDR35 NUMBL BLOC1S4 LTBP4 UBE2I NINJ1 TNFRSF18 RPS6 PLEKHA1 NPIPA2 DCLK2 TLE5 EXOSC6 KIAA1958 KCNAB3 PPM1A CMIP SPATA31G1 GNA13 BCL10 UHRF2 CNST DIP2B MAP3K2 NANOS1 SFI1 TMEM131L SLC25A36 PSTPIP1 RHOF RAP1GAP2 FYRD1 ARID2 TCFL5 SLC25A6 CXCR4 CREBBP RPL7 MAPRE2 DIS3L2 MED23 LFNG PLEKHM2 CLEC17A CR1 ZNF845 BLTP3B DSE TBC1D22B DTX4 KLF6 GABPB1 CCNJ MT-CO3 LSM14A BIRC6 PLCB2 RASGRP2 PITPNM2 RPL9 ST6GALNAC6 AVPR2 RPLP2 SLC2A14 ESS2 TBC1D12 SYF2 ATG16L1 URGCP EXOC6B EGLN2 MALT1 PWP2 PRDM2 PLAGL1 ISCA1 IKZF5 RIN3 RPS9 FAM76B ARAF SCRN1 SAP30L LDLRAD4 TESPA1 PAX5 NECAP2 SESN3 FARP2 DNM1L MYH10 RPS19 RPS18 HES6 ZCCHC2 TOPORS RHOC TGOLN2 HSD11B1L ING1 ITPKB CCNB1IP1 CIB1 TNFSF9 PDE4B KANSL1 STAT5A COL9A2 TCF4 AASS TRAK1 SASH3 SYCP2 GRIN3A ARL4C MTMR1 TGFBR3 USP16 RAD54L2 SIRT1 PYGM PRKCH GRIK3 STAU1 SPAG9 SLBP BCLAF1 ADD2 SFPQ CSF1 TTC39B SPATA2 CNPPD1 EHD3 SMAGP ADAM8 TESC FGD3 LRRC57 POLR3E ZYX CDK13 LYN ZNF14 NOD1 REL MPPE1 JAK1 NAAA APBB1 ARHGAP5 ASB6 FXYD5 EEF1A1 TSPAN33 FCHO1 TNRC6C COX19 SLC6A6 ORAI1 IP6K1 CD47 NAALAD2 MARCHF3 PCF11 ZNF292 ARID4A NR4A3 CUL3 SENP5 DENND4A TMEM170A PTMA CLASRP GGA1 KCNQ5 MYBPC2 SEPSECS LPAR2 ZNF543 RPP21 CUL9 ERP27 TRABD AP5B1 LRRC18 EMILIN2 LCOR TOPBP1 WDR45B YLPM1 CCDC6 TMEM71 RPL23A PPBP CREM BBC3 S100A4 RPL15 PCBP2 RPS10 STK17A TMEM62 OSGIN2 RAB11FIP1 RBM48 ARF6 RIOK1 EGR1 DSTYK SSBP4 VPS13D RNF130 KAT8 SORBS3 RO60 CDC42SE2 SPRY1 EPHA4 DMAP1 MYO5C CCR7 MTSS1 RANBP2 BAG5 CLK3 SMARCE1 ARB2A RPL18A NSUN7 PLXNA1 CCDC9 IMMP2L LEMD2 TGIF2 SMAD3 TRIM39 RPL6 NDUFAF5 WNT10A RIPK2 ANKLE2 SRRM1 VCL CCNT1 TRAF3IP2 RELA AGO2 ZBTB37 SLC9A5 RBM7 FAT1 ERBIN CD74 RAB21 RPS6KB1 STAT6 BACC1 TAMALIN
Column: 41375_2021_1234_MOESM6_ESM.xlsx-one-step-down-Unnamed_8
Caption: temporal gene expression patterns of human PCD. This analysis identified 8419 genes (Supplementary Table **S3**)  Supplementary Table S3

Paper: PMC8102200 (part 5 of 6)
